Source: Rummagene, which extracts columns of genes from supplementary tables. Genes are given as human symbols even where the study used another organism, and not in the table's order.

Genes (19): KRT8 SLC30A1 SLC30A10 SLC30A2 SLC30A3 SLC30A4 SLC30A5 SLC30A7 SLC30A8 SLC39A1 SLC39A10 SLC39A12 SLC39A13 SLC39A14 SLC39A2 SLC39A3 SLC39A4 SLC39A5 SLC39A8
Column: JIR2016-6762343.nxml--Gene_symbol
Caption: genetic approaches has demonstrated specific physiological roles of Zn transporters in mice and humans (**Table 1**)  Zn transporters in physiology and pathophysiologySLC39A1SLC39A2SLC39A3∗1SLC39A4∗2MutationSLC39A5SLC39A8∗3Abnormal innate immune functionKOSNPSLC39A10∗4Impaired humoral immune responseSLC39A12SLC39A13SLC39A14Impaired hepatocyte proliferation during liver regeneration after hepatectomyDecreased insulin signaling, hypertrophied adipocytes, and increased adipose cytokine production and plasma leptinSLC30A1Abnormal vulva formationSLC30A2SLC30A3SLC30A4SLC30A5Impaired mast-cell functionsSLC30A7Insulin resistance, glucose intolerance, and hyperglycemia on a high-fat dietSLC30A8SLC30A10

Paper: PMC5107842
